Paper: PMC12597957
Source: Rummagene, which extracts columns of genes from supplementary tables. Genes are given as human symbols even where the study used another organism, and not in the table's order.

Column: Table_6.xlsx-SFARI_DET-ensembl-id
Genes (60): ADGRB1 AHDC1 ANKS1B ARHGAP5 ARID1A ARNT2 ATP1A3 BIRC6 BTAF1 CACNA1G CC2D1A CDH9 CHD9 CSDE1 CTNND1 CX3CR1 DLGAP1 DNM1 FABP5 FLNA FRRS1L GATM GFAP GIGYF2 GLO1 GRIA2 GRIN2A HERC2 HIVEP2 HNRNPK INTS1 IQSEC2 LRP1 MED13L MED23 MYH10 MYO7A NRXN1 NTRK2 PCDH9 PHF3 PPP3CA PRKCB PTGS2 PTPRD RAPGEF4 RBFOX1 RFX3 RFX4 SHANK1 SLC12A5 SLC4A10 SMARCC2 SRRM2 TRPC6 TRPM3 TSC1 VAMP2 ZBTB18 ZMYND8

Column: Table_6.xlsx-SFARI_TargetScan_DEmiR-ensembl-id
Genes (228): ABL2 ACTN4 ADCY1 AGAP1 ANK2 ANK3 AP1S2 ARHGAP5 ARID2 ASXL3 AUTS2 BAZ2B BCL11B BRAF BRD4 BRWD3 BTAF1 CACNA1B CACNA1C CACNA1E CACNA2D1 CADM1 CADM2 CAMK2A CASK CASZ1 CDH11 CDK13 CDK19 CDK8 CDON CELF2 CELF6 CHD2 CHD7 CHD9 CNTN4 CNTNAP2 CPEB4 CREBBP CSNK1E CSNK1G1 CSNK2A1 CTNND1 CTNND2 CUX1 DAGLA DCC DENR DIXDC1 DLGAP2 DMD DMWD DNMT3A DOCK4 DPP4 DYRK1A EGR3 ELAVL2 EP300 EPHB2 FBRSL1 FBXO33 FMR1 FOXG1 FOXP1 FOXP2 GABRA4 GABRB3 GIGYF1 GPHN GPR85 GRIA1 GRID1 GRIK3 GRIN2A GRIN2B GRIP1 GUCY1A2 HCN1 HECW2 HIVEP3 HNRNPR IKZF1 IRF2BPL ITPR1 ITSN1 JMJD1C KANK1 KCNA2 KCNB1 KCND3 KCNH5 KCNQ3 KDM2A KDM2B KDM5B KDM6B KHDRBS2 KLF7 KMT2A KMT2C LDLR MDGA2 MECP2 MED12L MED13 MED13L MEF2C MEIS2 MNT MSANTD2 MSL2 MTF1 MYH9 MYT1L NAA15 NAV3 NCKAP1 NFIA NFIB NIPBL NOVA2 NR4A2 NRP2 NSD1 NTNG1 NTRK3 NUAK1 NXPH1 OTUD7A PACS1 PARD3B PDZD8 PHF21A PHF3 PHIP PHLPP1 PIK3CA PLAA PLEKHA8 PLXNA4 POGZ POU3F3 PPP1R9B PPP2CA PPP2R5C PPP3CA PRKCA PRKD1 PRUNE2 PSMD11 PTEN PTPN4 PTPRD RAB11FIP4 RAC1 RALA RELN RERE RFX3 RFX7 RHEB RICTOR RIMS3 RNF38 ROBO2 RORA RORB RPS6KA3 SASH1 SATB1 SATB2 SCN1A SCN3A SDC2 SERPINE1 SIK1 SLC1A1 SLC1A2 SLC6A1 SNAP25 SOX5 SOX6 SPRY2 SRSF1 SRSF11 STAG1 STXBP1 STXBP5 SYNCRIP SYNJ1 SYT1 TANC2 TAOK1 TBCK TBL1XR1 TBR1 TCEAL1 TCF4 TCF7L2 TET3 TNRC6B TRIM23 TRIO TSPAN4 UBE2H UBE3A UBN2 UNC5D USP24 USP7 VAMP2 WASF1 WDFY3 WNT1 WWP1 YWHAE YWHAG YWHAZ YY1 ZBTB16 ZBTB18 ZBTB20 ZBTB21 ZBTB7A ZC3H4 ZFYVE26

Column: Table_6.xlsx-SFARI_DET_DEmiRNA_Target-ensembl-id
Genes (12): ARHGAP5 BTAF1 CHD9 CTNND1 GRIN2A MED13L PHF3 PPP3CA PTPRD RFX3 VAMP2 ZBTB18
